Paper: PMC12468675
Source: Rummagene, which extracts columns of genes from supplementary tables. Genes are given as human symbols even where the study used another organism, and not in the table's order.

Column: diseases-13-00305.nxml-Table_1-Melanocortin_Receptors
Genes (5): MC1R, MC2R, MC3R, MC4R, MC5R
